Paper: PMC10786688
Gene lists read by software from the paper's tables and supplementary files (Rummagene). Names were converted to human gene symbols, whatever the organism studied; row order is not kept.

Column: jci-134-172333-s062.pdf-3-Unnamed_0
Genes (27): RGS17, NADK2, ZNF213, RPUSD2, SYNGAP1, TRIM26, TONSL, IRF2BP1, LSM2, FBXW7, SOAT1, WT1, LRRC66, CMIP, VPS13C, ACP6, TRIM63, KCNJ13, WHR1, LSAMP, ANKDD1B, PBX2, ASAH1, DDAH2, HLA-B, ABHD6, GINS4

Column: jci-134-172333-s063.xlsx-Suppl_Data_Table_1-Suppl_Data_Table_1_Hierarchical_clustering_of_gene_expression_changes_associated_with_insulin_resistance_Related_to_Figure_1C
Genes (384): FZD5, APOA1, VARS1, SHISA6, LRRC9, MAPK4, THAP8, TGIF2-RAB5IF, C2CD2, DIS3L, TRABD2B, WDR31, ZBTB1, FBXO4, KIF18B, FGD3, FMOD, MYADM, RADIL, B4GALNT4, ID4, ZNF892, MATCAP2, TP73, MOB3B, ARFGEF2, PAQR6, FNDC1, ATP6V1F, GOLGA8J, PMVK, ERAP2, CAPN6, SORL1, GRM3, ZNF274, LCOR, NEFL, FUNDC2, TTR, UAP1, LIMS4, ADAMTS7, EPPK1, GINS4, GALK2, TMEM267, COL4A4, TREML2, TMEM59, ISYNA1, BEND6, SYNGAP1, RETREG2, SKAP2, TEX264, PLAGL2, C11orf87, NNAT, CDC7, IRF2BP1, CCDC85B, ETFRF1, CAPS2, ASAH1, GUCY1A1, DENND2D, GABRB2, CMIP, STXBP5L, LRRIQ3, TKTL1, RSPO2, ADGRG2, ITPRID2, GSTO2, IFIT3, NOTUM, ID2, LRRC56, SIDT2, NUTM2D, WDR97, PDF, BMAL1, GJD2, FAT2, CD63, PAQR9, TCHH, PCDHB16, USP51, MAOB, DIPK1B, ZNF205, F12, DMD, TNFRSF11A, IFI27L2, FBXW7, ARHGAP25, OTUD4, EDNRA, ACIN1, CHM, SNX30, ESAM, CNDP2, BCL11B, SOAT1, IP6K3, BLTP1, BAZ1A, RIPPLY3, PFN4, TMSB15A, BET1, PLCG2, FAP, DNAH9, MLLT6, PRPH2, SCTR, ACCS, CREB5, CCDC68, ADAM23, GRAPL, ANKRD13B, ZNG1F, NEK2, ASAP3, DMBX1, HSD17B14, ANGPT2, GDNF, TCP11L1, EPHA4, GAA, SYPL1, TGFBR3, GATA5, LRRC4, PURA, CACNB3, ACP6, HSFX1, ZNF675, LOXL1, DPY19L2, ADAP1, PPP1R1A, LDAH, TBX15, CFAP251, CNTN4, SHROOM3, BICRA, SLC7A8, SLC35D2, DOCK9, GOLM1, MAFK, WNT8B, H2AX, LMTK3, APBA2, C9orf72, ST8SIA2, ANKS6, CYP27A1, ZGRF1, SLC7A14, HTR1E, IER3IP1, NPR1, TONSL, MRPL41, BCAP29, GOLGA4, ACVRL1, VXN, LACTB2, TMT1A, DCN, PRDM6, CLTCL1, SYNPO2, AKAP3, PLCH1, TMEM63B, PKMYT1, ZNF213, PCSK1N, XKR8, KRT19, KNTC1, OXSR1, SHPK, NPIPA8, EXOC3L4, ZBTB16, AMIGO2, TIMM17B, LMLN, SLIT1, ERG, SLC26A7, ANKRD12, C1orf226, RPUSD2, THPO, MANEA, GFUS, KDM7A, MEX3D, EMX2, GLMP, ACACA, XPNPEP2, TNFRSF13C, FAXC, LSAMP, NMRK1, ZNF718, MYO9A, DLX3, ATP6V0B, PITX1, MIGA1, LRRC66, KDELR2, INSC, CTNNAL1, ATP6AP2, CXXC4, WDFY1, DCT, UAP1L1, ADRA2C, ZNF22, PNPLA4, HOXB4, NUTM2E, TMPO, CLHC1, VAMP3, TSHZ3, HAS3, ST8SIA1, RRP7A, SMIM12, CITED4, FBXO6, PNPLA8, KCND1, COQ5, SAMD14, PDGFD, VPS13C, ORC6, UFSP1, TREM1, VSIR, NADK2, ZPBP, GUCY1B1, PLCL1, SLC24A4, C5orf34, MFNG, JPT1, KLF13, MRPL45, GPRIN3, SYT12, PCNT, SLC38A6, TMEM44, TM4SF1, IDH2, WDR5, ZNF682, OTX1, LRFN5, LAMA3, KCND3, OGFR, PCDHGC3, ALPL, CERS3, RERG, SCRIB, ADAMTSL1, SBNO2, KCNJ13, ZIC5, SYT2, CDK7, RENBP, CREBRF, TMLHE, SOSTDC1, CTU1, IER5L, TCERG1L, TNFRSF12A, KANSL1L, LASP1NB, HTR1F, WT1, LTB4R2, SEZ6L, FOXN3, ABHD6, UNC5C, ITGA3, PRXL2C, UPK3BL1, NLRP10, CACTIN, PTGS2, DECR2, DOC2B, PPP4R4, IL1R1, TRIM16, LSM2, BCL2L2-PABPN1, TLE2, OTOGL, ASXL1, DCDC2, HS3ST3B1, NINL, MOSPD2, GTF2H2, GLCE, JUND, MT1E, MRTFA, RARB, PLAUR, HPS1, C1D, ZNF821, DORIP1, CD164, LIPE, DHRS4, EMC6, CCN4, RNF126, NCAPH, GATC, C4A, ZNF641, LTAP1, ANKDD1B, TCF3, CTXN1, GATA6, CLDND2, PYCR3, SAMHD1, NGEF, USP40, CUTA, DHRS3, RGS17, ZNF248, FREM1, ATG10, ITGA2, HAUS8, SLC26A11, TSEN34, TRIM63, EDNRB, CIP2A, RBP7, CHGA, DYNLT3, RBM14-RBM4

Column: jci-134-172333-s063.xlsx-Suppl_Data_Table_1-Unnamed_2
Genes (418): SYT12, PTGS2, CLHC1, TGIF2-RAB5IF, LRRC56, AKAP3, WDR31, DORIP1, EXOC3L4, NUTM2D, PLAUR, LACTB2, EPPK1, LAMA3, GLCE, ZBTB1, ZPBP, ACP6, CREBRF, C5orf34, HTR1E, MFNG, BCL2L2-PABPN1, GLMP, COQ5, OXSR1, CCDC85B, C9orf72, DECR2, PLAGL2, ADGRG2, PPP4R4, ADAM23, PRPH2, ST8SIA2, ASAH1, DPY19L2, TNFRSF13C, MYADM, GALK2, PCDHGC3, CAPN6, BEND6, DIPK1B, ZNF248, ZNF682, TM4SF1, LENG8, SLC7A8, FBXW7, PDGFD, CTU1, HOXB4, ID2, IFI27L2, SCAMP3, SIDT2, ZGRF1, LRRC66, MYOM2, TCHH, LDAH, NEK2, DCN, NADK2, PUF60, PRDM6, ATP6AP2, RETREG2, PDF, USP40, SNX30, NINL, GAA, CACNB3, UFSP1, TMLHE, ZBTB16, DCDC2, PLCL1, C11orf87, ZNF213, EDNRB, AMIGO2, FNDC1, TTR, WDR5, IP6K3, PLCG2, GSTO2, SYNRG, GOLM1, SLC35D2, PURA, ADAP1, ENTREP2, WNT8B, HLA-A, ZNF821, CHGA, SOSTDC1, NNAT, SLC24A4, ZNF641, RADIL, ORC6, RNF126, STXBP5L, ZNF205, LMTK3, CCDC68, THPO, SYNPO2, PAQR6, GOLGA8J, DMBX1, BMAL1, NUTM2E, VAMP3, C1orf226, NCAPH, GRM3, RBP7, TNFRSF12A, HPS1, DHRS4, XKR8, ZNF22, KNTC1, APOA1, DDAH2, HTR1F, TBX15, ATG10, ERAP2, LRRC4, ZNF43, MAPK4, HLA-DQA1, MOSPD2, CMIP, LASP1NB, ADRA2C, PKMYT1, BCAP29, MCCC2, EDNRA, SYPL1, MEX3D, SLC26A7, RGS17, ARFGEF2, MMP11, SLC26A11, UAP1, CFAP251, DYNLT3, SBNO2, BET1, VSIR, MIGA1, GUCY1A1, CAPS2, FOXN3, HLA-B, TLE2, ASAP3, NEFL, KCNJ13, GATA6, SAMHD1, PMVK, TBC1D3L, ASXL1, RARB, CTNNAL1, TMEM63B, FBXO4, KCND1, INSC, C2CD2, TONSL, OTX1, PNPLA4, DCT, CUTA, WHR1, ABCC6, ATP6V1F, CLTCL1, SPATC1L, SYT2, PITX1, TIMM17B, ACCS, FAXC, ESAM, TMT1A, CTXN1, IRF2BP1, LRRIQ3, ZIC5, NAPRT, TBCE, OTUD4, ETFRF1, CDC7, PLCH1, CREB5, MT1E, IFIT3, TKTL1, THAP8, TRIM63, ZNG1F, LIPE, ISYNA1, FAP, SCRIB, DAXX, TMEM44, KIF18B, DMD, HAS3, CIP2A, NPIPA8, TMSB15A, SLC38A6, USP51, LSM2, FMOD, WNT3, GATC, FUNDC2, SORL1, SLC7A14, LIMS4, UNC5C, PRXL2C, IDH2, MYO9A, NOTUM, CNTN4, MAFK, MANEA, IER3IP1, ACACA, CACTIN, DENND2D, LTB4R2, TCF3, UPK3BL1, TREML2, ADAMTS7, RSPO2, LRRC9, GATA5, MAOB, SKAP2, JPT1, SOAT1, TMEM59, SHROOM3, IL1R1, TRIM16, TNFRSF11A, TEX264, ATP6V0B, ZNF718, EPHA4, ID4, LRFN5, ARHGAP25, MRTFA, CLDND2, PCSK1N, C4A, ANKS6, TP73, EMX2, LOXL1, OGFR, DIS3L, MEF2B, ANGPT2, WDR46, TMPO, MRPL45, ABHD6, SAMD14, HS3ST3B1, FZD5, B4GALNT4, BAZ1A, LSAMP, SEZ6L, FGD3, C1D, CD63, EMC6, BLTP1, RENBP, MT-ND2, ERG, RBM14-RBM4, TCP11L1, PCDHB16, ACVRL1, KDM7A, PPP1R1A, FLOT1, PFN4, NLRP10, MLLT6, HAUS8, RERG, MATCAP2, JUND, TUBB, TSHZ3, KRT19, ZNF675, PNPLA8, ITGA3, LILRB4, DLX3, BICRA, F12, TREM1, SHISA6, ANKRD12, ATP23, CNTNAP2, FAT2, DHRS3, NMRK1, TMEM267, ALPL, WDFY1, VARS1, IER5L, GJD2, COL4A4, GABRB2, CERS3, TRIM26, OTOGL, TRABD2B, CD164, LMLN, RIPPLY3, ITGA2, CDK7, ST8SIA1, HSFX1, SMIM12, NGEF, GFUS, UAP1L1, RRP7A, ANKDD1B, CYP27A1, BCL11B, ZNF274, PAQR9, ITPRID2, XPNPEP2, LTAP1, PCNT, GOLGA4, KLF13, ADAMTSL1, KCND3, NPR1, VPS13C, GDNF, CITED4, TGFBR3, DNAH9, RPS9, PYCR3, GRAPL, ACIN1, ANKRD13B, SLIT1, FBXO6, SYNGAP1, APBA2, CNDP2, CEP72, DOC2B, VXN, LCOR, GUCY1B1, RPH3AL, RPP21, RPUSD2, KANSL1L, CCN4, H2AX, TSEN34, KDELR2, SCTR, WDR97, TCERG1L, WT1, GINS4, MRPL41, CXXC4, HSD17B14, SHPK, CHM, GPRIN3, GTF2H2, FREM1, DOCK9, PBX2, MOB3B

Column: jci-134-172333-s065.xlsx-Suppl_Data_Table_3-Suppl_Data_Table_3_Hierarchical_clustering_of_the_sex-specific_gene_expression_changes_Related_to_Figure_3A
Genes (1044): PNPLA4, VSTM4, KCTD10, INTS6L, PRKG1, PTPA, IGFL4, CD44, DUSP18, C14orf39, TRIM5, GNPTG, RFLNB, MMP16, OSBPL10, OR6A2, ALDH9A1, KLF16, CATSPER2, RDX, VEGFB, GET1, HOXB3, APOL3, UROD, TRAM1, GOLM2, ICAM1, SDS, ZFX, EIF1AY, SLC39A11, LTB4R2, TUBB6, SCN4B, RGS2, MFSD6, PALM2AKAP2, CYP27C1, MEGF10, B4GAT1, ESPN, TGFBR3, RPS4Y1, TLCD4, CHST15, TMEM47, GIPC1, NME4, HEMK1, SHCBP1, CACNA1A, CDS2, IGFBP7, PGAP6, COL9A3, TMEM50A, LAMB2, GXYLT2, DQX1, G6PC1, PIAS3, ITIH5, KHDC4, HRK, GLT8D1, CRISPLD1, MOB3B, SULT1B1, TNFAIP1, C8orf58, TRPC4, OR2T12, ZC3H8, TCF23, PTH1R, ADAM12, TCN2, SLC1A1, NGFR, PLD5, COL5A1, LRRC4, PLAC8L1, NRL, SEMA4B, PLIN5, FCRLA, ABHD2, UBE2L6, TGOLN2, PCYT2, PLIN4, RIPOR3, SNX6, H2AC11, CEBPA, CHM, SERINC1, DAAM1, CCDC144A, CASP7, ALDH1L1, AFMID, TMEM256, NPIPB15, LGALS3BP, PTPN3, TRIM22, PTPRR, REEP2, ADAM9, PLA2G15, CD4, RRAGA, TMEM150A, ANPEP, OR5A1, WFIKKN1, MAPRE3, B3GLCT, KCTD21, RAB39A, SPN, JAZF1, BTN3A3, TMEM9B, DDX3Y, B4GALNT3, AGAP5, AP1M1, ZNF852, ZNF274, ATG4A, KCNIP2, MGLL, CTHRC1, LHFPL1, PKP2, GOLPH3, TAX1BP1, LIFR, SPON1, ZIC2, BBC3, CDH6, IPO8, RHOA, AXIN2, ZNF782, OSMR, CEP295NL, ORAI3, TAS2R3, ESRP2, CITED2, TMSB15C, MALRD1, RNASE10, SERPINH1, SMIM30, DYNC2I2, PLA2G4F, CX3CL1, MEI1, MT1E, DGKE, CNTNAP1, NR0B1, RILP, DIPK1B, IGDCC4, RAP2C, NAT14, KCNJ2, IRAK3, LSAMP, APOE, MFSD1, PAXBP1, SLC7A7, PHF23, ERLIN2, BCAP29, HCK, LANCL3, RYR2, PAF1, MUC15, STYX, MGAT4B, DKK2, GALK1, SELENOT, OFD1, DRC9, MAP3K14, LCN15, MMD, LRP1B, C1S, IL6ST, MMP2, CLUL1, SYNM, RASEF, EDNRB, LOC105379199, HTRA1, GUCD1, SLC25A18, TSPAN3, SLC2A4RG, DNAJC14, CKLF, KDELR3, EFNA5, LATS2, ZCCHC24, FN1, MMADHC, PRKCQ, BTG1, ANAPC13, SKOR1, STK31, DPF1, ANK1, PCYOX1, BTBD1, ADGRL3, IFIT3, GP1BB, DTNA, MAPK10, MICOS13, RAB43, UNC93B1, MAGEB10, STX11, TFPI, TMEM164, PLXNB2, PPM1H, WLS, MRAP2, ABTB1, AP2M1, CPQ, ARHGAP32, RIPOR2, SCPEP1, PDE3A, RBMS1, ATP8A1, SPARCL1, MBNL2, SGK1, PCDHGB7, PPP1R36, GNG2, MYBPC1, SMOC2, CPNE4, VRK2, RBM38, CYP26B1, CCR10, ZIC5, ARHGAP11B, TYRO3, CDKN2A, EXD2, SCYL1, FKBP14, ZBTB38, DYNLT3, C1R, LAMTOR1, CEP95, TRIP10, ARSD, NCKAP5, CCDC80, TMC2, TENM3, PFN2, NRTN, YY1, ECSCR, SOCS3, CPD, ZEB1, TOP6BL, MOB3A, CMPK2, CADM1, PDSS1, SRRM4, EPSTI1, ELK3, IKZF3, SLIT1, STK16, SLC2A5, TFAP2B, DAG1, C5orf15, GTF2A1, TMPRSS5, LOC124903372, OR7G2, HFE, NOTCH1, ITGB1BP2, SLC39A8, TSEN34, CD302, APEH, TMSB4Y, ITGA1, BAK1, RAB18, OR2M4, FAM114A1, HTRA4, LAMA3, EGLN2, TPMT, CRX, SLC26A7, CHTF18, LOX, MVB12A, CA10, ACE2, RHBDF2, KCTD14, GRAMD2B, FBN1, BTBD6, COL6A1, RSPO2, COXFA4, PLTP, NAP1L1, HUNK, VGF, TCEA2, ABCC5, PKMYT1, GOLM1, IFITM2, NINJ1, IFITM1, SEC23IP, BDH1, CUTA, LETM2, SEPTIN2, KCNAB1, THEM4, MMP15, TNFRSF13C, CCSER1, MORF4L1, CHMP2A, C3orf70, SSUH2, TIGD1, IRS1, YIPF3, CXCL6, TMTC1, NPTN, SLC22A25, NME3, TMEM123, CLTC, ITGB4, UBFD1, PEA15, ENDOD1, BNIP3L, SLC17A9, SLC71A2, NME7, CLMP, PLAAT3, SPTBN1, GANAB, DENND2D, WASF1, C12orf75, ANKRD18B, RELT, PRX, C1orf116, SEMA6D, SCARF1, ANKFY1, SLCO5A1, KLF5, LAMP1, ILDR1, TMIE, CALU, OR52A1, OR1A1, EPHA7, PDLIM1, GALNT18, ADAMTSL1, SGPL1, CHRNA10, LOC647264, CDHR3, GRM7, KDM5D, NAA38, CMTM3, UBXN10, CLEC3B, UBTD1, GASK1B, EYA4, PMP22, SLC43A2, ZIC1, SCARB2, USP51, RECQL, TMEM53, GK, MYF6, MARVELD1, ARSA, DAAM2, LEAP2, TMEM213, ST6GALNAC5, FOXF2, PRRG1, CPT1A, DOK1, SUPT6H, TMSB10, RANGAP1, SLC66A3, FIS1, EFCC1, HEG1, OSBPL3, TM9SF1, ITFG1, IFNAR1, MAN1C1, RSKR, CERKL, STMN4, PRR11, LUM, MYLK4, AP2B1, COL3A1, ECHDC2, TMEM130, GSE1, PREX2, COPB1, ZCCHC18, SPATA24, GADD45G, OSTM1, ATP6V0D1, IFIT2, C6orf89, PLXDC2, OPRK1, DSG1, PILRA, MMP14, CABLES1, ROBO4, CEMIP2, NTF3, KLF9, COL1A2, SHC4, LCTL, AKT1S1, CD163, SLC15A1, ICAM3, P2RY10, PEBP1, SFMBT2, COG4, C1orf216, RGPD6, C1QTNF1, ANKH, RNF182, PDE4A, UBA1, TESPA1, CAVIN1, EMILIN2, PNKD, UNC80, RAP1B, PALS2, PNPLA8, CYGB, LTB4R, IL1A, LHPP, FAM171B, IGFBP5, OPCML, MSX1, FNDC5, GADL1, REEP1, MRGPRF, FCN1, GFRA3, FERMT3, EPOR, STMND1, CACNB1, CTSC, TBL1Y, ATAD3B, ISCA2, TRIM8, SLC19A2, PTPN18, ANXA6, HDGFL2, AP2A1, MYL3, PRMT9, ADRA1A, SUMF2, FERMT2, TRIP6, RMDN1, SH3PXD2B, CHGA, PRKAA1, ECE1, IFI35, GOLGA8J, FBXL12, TNFRSF1A, SFXN5, STING1, MTR, PTK7, EMC2, MOGAT2, POFUT4, EPS8, PDZD7, PXDN, PGM1, LDAH, HYKK, HEYL, TNXB, LHFPL5, OPRD1, CRYM, ZNF556, SIDT2, CST3, ZYX, FMOD, GSTO2, WNT10A, COL1A1, RERG, ATP23, THBS1, TVP23A, WDR27, NICOL1, FBXO6, KCNA1, GNAI1, LRCH2, UBA7, SLC25A34, DLG2, TLN1, IFI27L1, CCDC102B, ABCA5, SLC37A1, AKAP6, PAX8, CCDC85B, THBS2, RIN2, TMEM102, CASK, PCDHGC3, PLEKHB2, OR6J1, SEMA3C, COL5A2, LMTK3, PTRHD1, GNG12, ITGAX, FZD6, RETREG2, PTPRJ, CARHSP1, METTL24, CNTN1, LMX1A, EPCIP, CSF1, LRRD1, ZIC4, TLN2, MINAR1, GPR75, SELENOM, GADD45B, IRF2BP2, NOXA1, TGFB1I1, ZBTB16, P3H3, NAGS, PLP2, APP, ALPL, TMEM40, FAH, SPARC, FERRY3, MMP19, CTDSPL, GPR176, AQP3, ZMYND10, NTMT1, ADGRE2, GINM1, TMEM263, EML1, KCNK5, SNX3, PRXL2C, USP11, RASGRP1, SLC39A13, PHF6, CRK, ARRDC4, YKT6, NPR1, H3-7, CD38, TAX1BP3, ELL2, PDE1B, SIAE, RRAS, SYT12, LINGO2, SMARCB1, PSME1, BOK, ERGIC2, TEAD1, OR10G3, ARSB, ACP2, PLOD1, CMKLR2, AMMECR1, ZNF385D, DPCD, SLC26A6, CKAP2L, SBF2, GET3, CLTB, CHPF2, PDHB, IL17D, LRRN2, SLC25A1, LOC128125822, IER5L, CACNG8, MMP23B, ZNF423, LGI2, ADGRG2, PRR5, PGRMC2, DENND2A, ZFY, HPSE2, SPATS2L, LYVE1, GALC, SRCIN1, OR9H1, NDUFAF3, DCN, NELFB, ADCY3, LURAP1L, FHOD1, TNS4, TRIM56, CYP26A1, SV2B, RAB13, FHDC1, CCL5, IFI27L2, GRM3, KIAA1671, MATN2, GLIPR1, SERINC5, RGS19, HOXB4, A2ML1, CASR, AP1M2, PRKX, SELENOP, THAP1, MBTPS1, ETV7, TRPV6, RFTN1, PAPPA, DYNLL1, DCX, COL18A1, RAB20, XKR8, TTLL1, RAB40A, BLACAT1, SYNGAP1, FUCA2, SLX1B, RASSF2, SDC3, GPR146, RNF175, KDR, DCTN6, WNT7A, HSCB, CD83, RHBDL3, GUCY1B1, RABL3, CNKSR2, GNAT1, RAP1GAP2, RGMA, AR, IAH1, BCR, AMER3, STS, SH3BGRL, CORO2B, PPP1R35, AP3B2, C6orf120, TECRL, HYAL2, FKBP5, NRCAM, KDELR2, SELPLG, COL6A3, BCAT2, COL8A1, COPS9, SLIT2, TBX2, CANT1, RAB6B, NAA20, NELFE, FXYD3, EXOC3L4, SFI1, MAPK11, TNFRSF1B, FTO, SACK1F, GDPD2, C17orf67, GNS, PPFIA4, RP1L1, FAM3C, SOD3, EVPL, TMT1A, LGSN, DMAC2, FAM163A, ANGPT1, HEXA, ZNRF3, CPXM1, ELOVL7, GRIN2A, TMEM179B, TIMP3, PPL, NHERF1, CCDC62, ITPKC, GNB2, ACO1, ATP6V1C1, LIPA, RIC8A, AHCYL2, CYB5R3, APOC1, CCDC68, ZNF169, GRIA3, TPCN2, TFAP2A, TRMT9B, OVOL2, CYP27A1, PXMP2, SHD, C5AR2, SHISA5, FOXB1, PIGK, TPM1, GFUS, DLX3, SEC62, SAC3D1, LYRM2, PALLD, KLHL36, BIRC2, NR1H3, CALD1, CBFA2T3, CCDC66, DLL1, ARHGAP15, SLITRK4, SHB, TBXA2R, C10orf90, EMX2, MPP3, ITGA5, TMTC2, AEBP1, PIGS, OR2AG2, LPAR1, CPZ, BCL11A, ACP5, CEMIP, BCAR1, TGIF2-RAB5IF, DHX34, ADAMTS20, FCRLB, HYAL1, FAT1, BAG3, LRRC37B, SSR1, IL12RB1, PHF21B, TSPO, TANC2, NCCRP1, AKR7A3, STIM1, COL4A1, CA12, FBLIM1, SCTR, SYCP1, TMEM35B, GJA1, SNTA1, ME3, KIF1C, UTY, ATP2C2, RASL10B, PLA2R1, ADAMTS3, SYAP1, HLA-E, PAM, ABHD14B, CYFIP1, TUSC2, RAB31, ST3GAL5, RAB42, PTGER4, OR51L1, ZNF668, ANKRD31, KCNE3, CORO1B, GDF5, MRC2, GRIA2, GLIS3, FADD, ASMTL, DIPK2B, LYSMD3, SPSB2, DNHD1, LRRC14, ERBB3, COPS7A, COPS8, C1orf159, CRACR2A, GLB1L, TMEM100, NMNAT3, PARVA, SLC46A3, FAT2, COL4A2, PLEKHG4B, NDUFAF1, SAP25, GPX1, TBCEL, LIX1, GNL1, HAP1, TGFBR2, AIM2, HAUS8, CHN1, MRPS34, RGS5, PPM1M, IFNLR1, HES2, CYP1B1, KPTN, ACVRL1, LAMA2, ECH1, COLGALT1, TMCC3, SCHIP1, SLC39A7, ACTR10, ZNF185, CYP26C1, ST6GALNAC6, ALG13, AGPAT2, AKAP11, PLP1, ITGA2, ATP6AP1, PCDHB11, OLFML2A, FAS, HTR3B, ARAP2, STEAP3, SMYD2, FER1L6, TSC22D2, C2CD2, GCSAML, C6orf163, NLGN4Y, INSC, PLD3, FURIN, PUDP, SUB1, IL1R1, CNTNAP2, FGD4, UGCG, COL6A2, ADGRF4, GIGYF1, CXCL13, MCOLN3, PLEKHH1, FSTL1, RNF7, EPM2A, DGLUCY, BAMBI, PGAP4, HCFC1R1, SNX1, NAP1L3, POLD4, TCTA, USP9Y, GDNF, ELMO3, TIMP2, CD248, CPAP, ADAMTS12, IL6R, BRINP1, NMRK1, GDE1, RAB9B, PRKG2, PEX2, RND1

Column: jci-134-172333-s065.xlsx-Suppl_Data_Table_3-Unnamed_2
Genes (1050): ICAM3, FAM171B, ALG13, TRIM8, PPP1R35, TRPC4, PPL, NELFB, GLIS3, PPM1H, USP11, C1R, APOE, REEP1, KLHL36, FERMT2, LHFPL1, MMP14, CARHSP1, NTMT1, WFIKKN1, AEBP1, SHB, DNAJC14, ADCY3, AP2A1, CYP26A1, IKZF3, KCTD21, NAP1L1, IGFL4, FAM114A1, AKR7A3, TMIE, TLN2, YKT6, OPCML, SULT1B1, FADD, MBNL2, SPARCL1, TNFRSF13C, ACE2, IL12RB1, SLC39A7, CPNE4, YIPF3, ARSB, TSEN34, COPB1, PKP2, AXIN2, THEM4, RAB40A, B4GALNT3, ZNF668, DIPK1B, MICOS13, THBS1, COPS9, CCDC85B, GDNF, UTY, FIS1, FBXO6, UBA7, NR0B1, PRKCQ, TCTA, ZMYND10, PDLIM1, KDELR3, CMPK2, HRK, GSTO2, SELENOP, SMOC2, CACNG8, PLA2R1, STS, TBXA2R, SLC25A1, CD163, SDC3, PXDN, SLC7A7, GRIA3, RHBDL3, CRISPLD1, NICOL1, ZNF423, IL6R, CCSER1, MATN2, SLITRK4, AP1M1, BBC3, POLD4, RIN2, DCN, ADAMTS20, ADGRL3, SCTR, SHISA5, ERGIC2, EDNRB, DDX3Y, OR52A1, PHF21B, MFSD6, CORO2B, LRRN2, YY1, CKLF, DKK2, PLTP, ATP2C2, ATAD3B, ISCA2, SELENOM, RAP2C, ALDH1L1, CCDC62, PLP2, MOGAT2, ANXA6, AKT1S1, RNF175, TMEM179B, CBFA2T3, LRRC14, PCYT2, IL6ST, HYKK, NME3, TLN1, RASSF2, COPS8, CCDC66, SRRM4, AP1M2, KDM5D, PIAS3, ROBO4, RAB43, CASP7, GET1, RERG, PGRMC2, ARHGAP32, PGAP4, CX3CL1, IRS1, CDKN2A, IFIT3, NR1H3, SDS, CEMIP2, TMEM9B, GNL1, EXD2, DAG1, DRD4, TFAP2A, UROD, SPON1, COL6A1, ZCCHC24, ARHGAP15, LRP1B, RANGAP1, PAX8, SERINC1, PEX2, TTLL1, COL8A1, SNX6, C1orf116, TRAM1, ITIH5, ATP8A1, ALPL, ATP6V1C1, EFCC1, GNAT1, MVB12A, PLIN5, C1S, SH3PXD2B, CTDSPL, RND1, HAP1, PTK7, C3orf70, ARSD, AGPAT2, LSAMP, SLC19A2, MBTPS1, SPATA24, BCAR1, LIPA, USP51, GOLM1, SLC71A2, GDF5, PALLD, CACNA1A, RBM38, SMARCB1, LCN15, ZNF311, COL5A2, ALDH9A1, VRK2, PLP1, NCCRP1, MGAT4B, TIMP2, ICAM1, MRAP2, PSME1, CNTNAP1, ITGB1BP2, RAB39A, OR51L1, HLA-DQA1, FBLIM1, UBA1, TMEM102, GNG12, CEP295NL, ADAMTS12, CNKSR2, EYA4, KLF9, ZNF782, RNF7, TRIP10, ZEB1, JAZF1, SOD3, LRRD1, SBF2, TESPA1, APOL3, SFI1, MYBPC1, NMNAT3, SLC25A18, MMP19, ATP6V0D1, RASGRP1, SUMF2, PREX2, HFE, CD248, TPMT, RIPOR3, SYAP1, TBCEL, BRINP1, ITGA2, MMADHC, NMRK1, NOXA1, TMPRSS5, FBXL12, CCDC80, CA10, ZIC1, LUM, SLIT1, CHM, DAAM1, ZBTB16, AP2M1, SCARB2, RAB20, KIAA1671, MARVELD1, USP9Y, COLGALT1, HEG1, ECE1, ADAMTS3, TRMT9B, EPOR, IFITM1, IFI27L1, SLC26A7, NOTCH1, ZCCHC18, CFB, NCKAP5, MALRD1, BLACAT1, OR1A1, UBXN10, TSC22D2, TMC2, CYP27C1, CPD, RGS5, PPM1M, IL1R1, KCNE3, ZFY, AMER3, AR, TM9SF1, DLL1, NINJ1, SLC35A4, C5AR2, CERKL, MT1E, PTH1R, FOXF2, SAC3D1, PNKD, MFSD1, CST3, ERLIN2, POFUT4, PTPA, ITFG1, CYGB, SLC1A1, ZNF169, PTPRJ, ABCA5, GASK1B, RAB13, IFI27L2, SNTA1, SLC46A3, SPTBN1, TMEM35B, TMEM50A, CACNB1, CPT1A, C10orf90, LURAP1L, CASK, TRIM56, PRMT9, CASR, ABHD2, FZD6, MCOLN3, RAB31, CNTN1, LCTL, MYF6, SLC39A8, GNB2, OR2T12, HLA-A, DCX, PRKG2, GDPD2, CAVIN1, ECHDC2, EPM2A, SYNM, PKMYT1, TMSB4Y, RRAGA, PTPRR, FAS, COL4A1, CKAP2L, CLMP, DENND2A, GPR146, KIF1C, RAB9B, IFNLR1, AGAP5, DPCD, STK31, PPFIA4, SCYL1, TMTC2, EVPL, RASL10B, NRTN, PNPLA4, OSBPL3, DSG1, ABTB1, ILDR1, CYP26B1, GUCY1B1, NAA38, SPATS2L, TCF23, PCYOX1, PCDHGC3, FN1, ADRA1A, OR2M4, MAP3K14, OSMR, TAX1BP3, BCAT2, GOLGA8J, TUSC2, SCPEP1, PTGER4, ADGRG2, ABHD14B, FAM163A, PAXBP1, PALM2AKAP2, ZIC2, EPHA7, ZYX, SACK1F, ATG4A, CEBPA, IFITM2, SV2B, NDUFAF3, NHERF1, BIRC2, GUCD1, SPN, RHOA, CRYM, AHCYL2, CDHR3, ZNF556, AFMID, CHN1, SERINC5, CD38, C14orf39, HCFC1R1, ATP23, GOLPH3, TYRO3, TBX2, GJA1, FCN1, LTB4R, TNXB, TGFBR3, PLA2G4F, EMILIN2, OR7G2, ELL2, KCNA1, STIM1, PLEKHB2, COPS7A, MOB3A, SGPL1, UBTD1, SLC26A6, LOX, SSR1, PHF23, C1orf216, RABL3, THBS2, MYLK4, FURIN, PDSS1, WASF1, PMP22, GNAI1, DTNA, CHTF18, ADAM9, FCRLB, SIDT2, ADGRE2, UBFD1, COG4, REEP2, CABLES1, COXFA4, PEA15, SUB1, TMEM213, SKOR1, NTF3, SHC4, RFTN1, TMEM150A, PDE3A, EML1, GTF2A1, COL3A1, APEH, MRPS34, SCARF1, KCNJ2, FAM3C, WLS, SFXN5, TAP2, HYAL2, RSPO2, CD4, CALD1, RSKR, GPR75, CXCL6, PRR5, AP2B1, DQX1, OR5A1, GPR176, RASEF, LRRC37B, BNIP3L, ELOVL7, PCDHB11, NPR1, SIAE, SFMBT2, COL18A1, FERMT3, TMEM53, PLD5, H3-7, HSCB, INTS6L, TEAD1, ENDOD1, C6orf120, COL6A2, RPS4Y1, ACP5, CYFIP1, FSTL1, AIM2, ZIC4, SLC15A1, ITGB4, SLC17A9, TUBB6, SMYD2, EMC2, LAMTOR1, LPAR1, NME7, RECQL, LIX1, SHD, CDS2, KHDC4, MRGPRF, CPXM1, COL9A3, RP1L1, ARRDC4, MSX1, BCAP29, C1QTNF1, TCN2, FAH, SLC39A11, C8orf58, ITGAX, TENM3, OR9H1, GNS, IER5L, PXMP2, LDAH, ADGRF4, CUTA, THAP1, PRR11, GPX1, PEBP1, MEI1, CLPTM1L, ACO1, DEAF1, SLC37A1, MUC15, PLEKHG4B, GK, ME3, TNS4, GFUS, CCDC102B, HYAL1, C12orf75, FBN1, ETV7, MAPK11, FUCA2, RAB42, LANCL3, TMEM164, TRPV6, SNX1, IFNAR1, RGPD6, ST3GAL5, PHF6, TVP23A, LYRM2, OR2AG2, CATSPER2, SOCS3, LRRC4, RAB6B, MMP16, STMND1, TAS2R3, GALK1, SYCP1, TFAP2B, GP1BB, RETREG2, PTRHD1, DIPK2B, SYNGAP1, CD44, NME4, RBMS1, FAT2, DMAC2, SLC66A3, TMEM256, TRIM22, ECH1, PPP1R36, RNASE10, EPSTI1, EIF1AY, OR6A2, A2ML1, RMDN1, MMD, XKR8, TNFAIP1, ANKH, ZC3H8, ESRP2, OSBPL10, SCHIP1, KCNK5, KCTD10, PAPPA, STING1, SEMA6D, GADD45B, AKAP11, GALNT18, CCR10, DLX3, ADAM12, BTG1, SNX3, TANC2, IPO8, TMSB15B, PLA2G15, PRKX, LRCH2, CHPF2, DYNLT3, GDE1, HOXB3, DGLUCY, LYSMD3, SSUH2, PRX, FER1L6, METTL24, IL1A, SEPTIN2, SRCIN1, PAM, FOXB1, PDE1B, C2CD2, ACTR10, CPQ, TMEM47, CMTM3, PFN2, FXYD3, SLCO5A1, BTBD6, FMOD, SERPINH1, VGF, AKAP6, NPIPB15, KPTN, PLD3, SEC62, SEMA4B, PLXDC2, B4GAT1, MYL3, NELFE, GALC, SUPT6H, PLXNB2, TGFB1I1, LTB4R2, OFD1, LGI2, MAN1C1, LETM2, SPSB2, ASMTL, HTR3B, C1orf159, G6PC1, P3H3, FKBP14, DYNC2I2, RHBDF2, ELMO3, STK16, PGM1, CD83, TMEM100, ZIC5, HAUS8, EFNA5, FCRLA, PTPN18, TNFRSF1B, EXOC3L4, HTRA1, TRIP6, ITGA1, NDUFAF1, GADL1, IFI35, CMKLR2, TOP6BL, LMX1A, TMEM130, ELK3, SHCBP1, TGIF2-RAB5IF, NAGS, TIMP3, C5orf15, BTN3A3, VEGFB, SYT12, CD302, KCNIP2, NGFR, SLX1B, BAG3, IGFBP5, LAMA3, NAP1L3, FHDC1, SEMA3C, PNPLA8, BTBD1, TMTC1, LINGO2, TLCD4, EPS8, CADM1, GIGYF1, MRC2, GRM3, DAAM2, PLAAT3, COL5A1, FTO, PLIN4, FKBP5, BDH1, DRC9, SGK1, C6orf89, SLC2A5, ARSA, MINAR1, GRM7, COL6A3, ST6GALNAC5, AP3B2, TBL1Y, UNC80, UGCG, DOK1, AQP3, GXYLT2, CCDC68, GET3, GANAB, PRRG1, PIGK, SLC25A34, RGMA, ECSCR, HEMK1, C6orf163, TPCN2, HTRA4, COL1A1, PAF1, HPSE2, LYVE1, LAMP1, RAB18, LHFPL5, CLTC, VSTM4, COL1A2, OR6J1, DCTN6, LGALS3BP, BCL11A, AMMECR1, STX11, NAT14, GIPC1, UNC93B1, NRL, TMEM123, RGS19, BOK, CSF1, DYNLL1, MAGEB10, GOLM2, EMX2, FHOD1, PILRA, PDE4A, RIC8A, MMP2, PDHB, LMTK3, HEXA, ZFX, GLB1L, VASN, CLTB, GLIPR1, IL17D, CCDC144A, PUDP, CEP95, APP, PRKAA1, MORF4L1, GCSAML, TAX1BP1, ITGA5, CRX, ANKFY1, EPCIP, OPRK1, CA12, EGLN2, DHX34, STEAP3, CHST15, HES2, RAP1GAP2, CHRNA10, SELPLG, CLEC3B, ANKRD18B, ARAP2, ANKRD31, TIGD1, TPM1, SAP25, FERRY3, LHPP, OVOL2, CRK, STYX, STMN4, RFLNB, KDELR2, COL4A2, ZNF185, H2AC11, BAK1, P2RY10, GSE1, UBE2L6, FNDC5, CYP27A1, MAPK10, ACVRL1, DENND2D, PLAC8L1, SH3BGRL, ORAI3, SMIM30, LGSN, DUSP18, DGKE, SELENOT, PDZD7, WNT10A, HDGFL2, CYP2D7, SLC43A2, MEGF10, GRIN2A, KCNAB1, SCN4B, WNT7A, RILP, PRXL2C, PLOD1, GNG2, CYP26C1, IFIT2, ANK1, CORO1B, DNHD1, PGAP6, SLC2A4RG, NAA20, KLF16, APOC1, CTSC, SPARC, TJP1, B3GLCT, RRAS, CANT1, PCDHGB7, GFRA3, TCEA2, LATS2, RNF182, TMCC3, ADAMTSL1, CHGA, CALU, MMP23B, CYP1B1, ANAPC13, ATP6AP1, TECRL, NPTN, ANGPT1, ZNF385D, SLIT2, OSTM1, MGLL, ZNF274, DPF1, RDX, DLG2, MMP15, PIGS, IGFBP7, ST6GALNAC6, FGD4, ITPKC, BAMBI, KCTD14, CEMIP, CXCL13, TMEM263, TMT1A, C17orf67, CHMP2A, CNTNAP2, CYB5R3, RIPOR2, LEAP2, TMSB10, TMEM40, PRKG1, HCK, OLFML2A, NRCAM, KDR, ERBB3, TNFRSF1A, ZNRF3, OR10G3, GRIA2, TSPO, TGFBR2, ABCC5, ZBTB38, ZNF852, TGOLN2, IGDCC4, TFPI, LIFR, RYR2, LAMA2, HOXB4, IAH1, HUNK, LAMB2, TRIM5, NLGN4Y, PTPN3, CLUL1, HEYL, PLEKHH1, RELT, GLT8D1, ANPEP, CITED2, CTHRC1, HLA-E, GINM1, SLC39A13, CPZ, PARVA, CPAP, GNPTG, TSPAN3, ESPN, CCL5, CDH6, GADD45G, BCR, IRAK3, IRF2BP2, MOB3B, SEC23IP, WDR27, KLF5, SLC22A25, OPRD1, RAP1B, GRAMD2B, MTR, CRACR2A, ACP2, MPP3, FAT1, RGS2, MAPRE3, INSC

Column: jci-134-172333-s066.xlsx-Figure_1D-Unnamed_0
Genes (6): MMP11, PRPH2, GATA5, WDR46, SCTR, ITGA2

Column: jci-134-172333-s066.xlsx-Figure_3C-Unnamed_0
Genes (8): KDR, TFAP2B, GRIA2, CNTN1, ICAM1, DCX, COL8A1, IFI35
